Paper: PMC8295652
Source: Rummagene, which extracts columns of genes from supplementary tables. Genes are given as human symbols even where the study used another organism, and not in the table's order.

Column: Table_5.XLSX-Sheet1-Gene
Caption: second largest significantly downregulated cytokine in ESCC compared to EAC, showing a −54-fold change (**Supplementary Table 5**)  Click here for additional data file
Genes (145): VSTM1, TGFB1, CCL1, TNFRSF11B, IL6, CXCL11, IL7, CMTM1, CXCL14, TNFSF12, CKLF, FAM3B, CSF3, IL26, CXCL16, GRN, BMP4, SECTM1, IL4, C1QTNF4, IL17D, CXCL9, HMGB1, CD70, NAMPT, SLURP1, TNFSF15, CXCL3, IL32, TNFSF12-TNFSF13, EPO, IL33, IL1RN, INHBA, LIF, LTB, AIMP1, KITLG, CD40LG, EBI3, CCL28, INHA, IL18, TNFSF14, BMP1, EDN1, IL17A, TNFSF4, IL23A, IL3, IL34, GPI, NRP1, CMTM7, OSM, SCG2, TNF, CCL11, IL17F, IL25, CRLF1, IL15, IL21, NRG1, IL1B, CMTM5, CLCF1, VEGFA, CCL7, TNFSF18, FGF2, IL16, IL17B, CER1, IL20, TGFB2, IL19, CCL4, TNFSF13, IL17C, NOG, WNT2, CXCL10, IL22, IL24, IL2, WNT5A, IL10, IFNB1, GREM1, GREM2, TNFSF8, TNFSF10, TNFSF9, CSF2, TSLP, AREG, CMTM3, ADIPOQ, CXCL13, IL12B, TNFSF13B, CCL13, CCL26, IL12A, CXCL12, IL27, CCL19, SCGB3A1, MIF, IL13, LTA, CX3CL1, C5, CCL24, CCL27, XCL1, TIMP1, CCL5, WNT1, FAM3D, TNFSF11, CSF1, NDP, IL40, PF4, TXLNA, IL5, CMTM2, CCL23, CMTM8, IL38, CCL3, WNT7A, FASLG, THPO, CXCL6, CCL21, CCL25, SPP1, INHBB, FAM3C, FLT3LG, THNSL2, IL1A

Column: Table_1.XLSX-Sheet1-Gene
Caption: 9.4 (SAS Institute, Cary, NC, United States). Survival analyses for the genes in the **Supplementary Tables**  Click here for additional data file
Genes (1210): ATP6V1H, AUH, ATP6V0A1, DGKE, CKMT2, PFKP, DPYS, CYP27A1, IDI2, GAD2, COASY, HK2, MGAT3, PIGO, HAAO, ELOVL6, DOLK, PDHX, SDSL, PLCG2, HYKK, ABAT, G6PC3, UQCRC2, NME4, ACOX3, ADSL, ALOX15, POLE3, ST6GALNAC3, MT-ND2, MMAB, CAD, SRM, PON1, DHCR7, COX6B2, ALOX15B, OXSM, COX7B2, GALT, GBE1, MBOAT2, GBA1, G6PC2, HK1, AMPD1, PISD, EXTL3, ALG11, LIPG, HYAL3, GLS2, HOGA1, UGT8, SHMT1, PAICS, GALNT5, RDH8, PYGL, INPP1, ALDH4A1, NDUFS4, ACSBG1, GCNT4, CERS1, MAOB, DPM1, LIAS, MCCC1, ALG10B, POLD2, CYP11A1, SORD, LSS, ATP6V0C, MBOAT1, PCK2, GLUD2, ENO1, AGMAT, ALG9, ITPKC, MOCS1, MT-CYB, PDXK, AGPAT1, LIPT1, UGT1A3, POLR2D, DGKD, CTH, XDH, NDUFS3, FPGS, GPAT2, CYP4F8, PLA2G4C, ALG14, HSD17B1, GAA, B4GALT3, CDA, STT3B, IPPK, ALG6, RFK, AHCYL1, ACSM2B, ABO, KLF15, LIPF, ADH1C, PRIM2, NDUFA7, BDH2, UGT2B7, ADI1, IMPDH1, REV3L, MAT2A, NDUFS7, ARG2, OGDHL, ATP5ME, GMDS, B4GALT1, ME3, GANC, PTGS1, UMPS, UGT1A6, POLD4, GCNT3, ASAH2, ADH4, ACAT2, GGPS1, EXT2, NDUFV3, XYLT2, UGCG, SDHD, PIK3C2B, ALPP, ETNPPL, PPCDC, PLPP1, SGSH, ACOX1, GALNT15, B4GALNT1, CDS1, SI, JMJD7-PLA2G4B, CYP7A1, OAT, B4GALT4, COX15, CBR3, CYP19A1, RPN1, PMM2, SPHK2, RPE, POLR1D, MSMO1, UAP1, IDH2, SYNJ1, UGT1A7, ALDH1A1, CHDH, COMT, AFMID, ITPKA, NDUFB2, KYNU, GCLM, CD38, MT-ATP8, CYP4A11, SPAM1, PLA2G10, PGM2, ALDH3B1, TUSC3, CHKB, COQ5, GALNTL6, POLR2K, ACOT1, COQ6, PDHA1, MAT1A, EXTL2, PIGV, HLCS, KYAT1, GGT1, SMPD1, PYCR1, AGXT2, CDS2, PHOSPHO1, EXT1, HAO2, HSD3B7, DHRS4, ATP6V1G1, B3GNT2, GALNT3, PTGS2, HGSNAT, POLA2, POLR2J2, NMRK2, PTDSS1, NOS3, PLA2G12B, MT-ND4, GALM, UQCRHL, ITPA, NSDHL, MTR, FAH, NDUFC1, MTHFD2L, SCP2, CTPS1, GLS, CYP2C19, NME1-NME2, CERS6, UAP1L1, PLA2G2D, POLG, LPCAT4, ALDH1B1, SMS, GMPS, SARDH, GAMT, PI4KB, PIGF, ATP5PF, PPAT, ITPK1, PTS, PMVK, NOS2, HIBCH, NNMT, HAL, PGK2, PDHA2, PRPS2, LALBA, MAN2A2, NT5C1A, CYP17A1, ALG3, ACADL, POLR3G, CYP21A2, BCO1, PI4KA, PLA2G4A, ATP6V0A2, DGUOK, ETNK2, PPCS, ATP5MC1, HYAL4, ACOT2, CYP2E1, POLR1B, NDUFS5, NDUFB8, IMPA1, ACSL5, SLC27A5, GAL3ST1, UGT2B10, GDA, PIGM, ODC1, TRIT1, CS, ATP6V1E1, PNMT, HPD, OTC, DSE, NADK, PLCB1, HADHB, ATP6V0D2, AGK, ACSS1, GPT, COX8C, MAN1C1, GCNT1, IDH1, PGK1, CYP2C9, GALNT2, NDUFA8, PLD3, ATP5MG, CHPT1, DHRS4L2, PCYT2, ATP5F1B, B3GALT5, COX6B1, MTHFS, ALPG, ACAT1, MT-CO3, MOCS2, ALAD, GALNT7, P4HA3, KMO, UGT1A9, UQCR11, DDOST, ATP6V0E2, PHOSPHO2, ATP5F1C, CEPT1, ATP5MF, MGAT5, DNMT1, CYP26A1, KDSR, ASAH1, LTC4S, COX7C, DCT, GUK1, ATP5PB, HADHA, IMPDH2, FUT4, TKFC, NT5E, COX4I2, AK6, QRSL1, PYCR2, GOT2, ASPA, SQLE, GMPPB, GNPDA1, POLR3K, NDUFA2, GATM, NDUFB10, AOC3, SDHA, DCK, MT-ND3, UQCRFS1, PGD, NMNAT3, PNPLA2, NDUFB4, MT-ND5, A4GALT, ATP6V1B1, ACSM2A, UCK2, ATP6V0B, AASS, PPT1, CDO1, FUT9, ALG13, HSD17B8, DBH, APIP, MAN2A1, IVD, PIGX, HPRT1, CNDP1, ATP5F1E, GALNT16, BCAT1, HPSE2, SGMS1, PIK3C3, ALG5, CYP1A2, COX17, NDUFS6, DLAT, LDHAL6B, ALDH3A1, PLA2G4F, CRYL1, CYP26B1, DHCR24, UXS1, HACD1, INPP5K, FDPS, NDUFC2, COX6A2, POLE4, PLCB4, CERS3, RGN, TPH1, MMUT, AMY2B, RDH11, ST3GAL5, RRM2B, C1GALT1, CERS4, GNE, CYP3A7, NAMPT, PIGQ, GALK1, ALDOC, EPRS1, PAFAH1B2, UROD, SC5D, TCIRG1, TKT, PLA2G4D, MTHFD2, LAP3, GPI, DGKB, UGT1A8, PI4K2B, HYI, CYP2U1, NDUFAB1, MGAT4C, PNLIPRP3, POC1B-GALNT4, HACD2, NDUFB1, GFUS, RDH16, HGD, ATP6V1G3, GSTZ1, RDH10, PIP5K1A, ALDH9A1, FUT6, SLC33A1, BST1, PLCD1, MINPP1, PLCB2, TYMS, ADAM29, ADH1A, RIMKLA, NDUFS1, ENO3, HSD17B10, CYP11B1, HMBS, POLR2A, GLUL, PRIM1, PGAM1, CYP26C1, NAT2, AGL, GALNT10, AOC2, GALNTL5, FUT5, ENO2, PIGW, LIPC, GCLC, POLR3GL, MT-ND6, IDO1, SEPHS2, SAT1, DTYMK, LDHC, PLA2G4E, ASMT, FUT7, HEXA, PIGB, POLR3A, PHYKPL, GSS, EBP, CYCS, CYP2J2, G6PC1, B3GNT6, ACOT8, FTCD, CMPK1, QDPR, NDUFB7, ENOPH1, NME7, NDUFA5, INPP5B, BCKDHA, ACSL3, HSD3B1, CSGALNACT1, BPNT1, CKMT1A, MCCC2, GALC, PCK1, UGP2, PLPP2, PIPOX, NDUFA1, NANP, TREH, TDO2, UROC1, UGT1A5, P4HA2, PKLR, CYC1, GBA2, PLCB3, INPP4B, CYP3A4, DEGS2, ATP6V0E1, PGLS, POLR1C, QPRT, GAD1, AK4, AGPAT3, AGPAT4, GALNT18, AKR1B1, MCEE, INPP5A, ACSM1, FH, PNPO, ENPP3, MDH2, DGKG, MT-CO1, UGT2B11, ALDH1A2, COX4I1, COX8A, PGS1, DHRS9, FPGT, PI4K2A, GLUD1, AGXT, ACACB, HPSE, DGAT2, B3GNT4, PCCB, LOC102724560, POLR2G, P4HA1, ITPKB, SPTLC1, DLST, CYP11B2, HKDC1, GFPT1, KHK, TKTL1, OCRL, NDUFB9, PTGDS, CYP2R1, CHSY1, PLA2G5, PLCZ1, ATP5PO, NDUFC2-KCTD14, ACO1, LDHA, GPT2, DNMT3A, IDUA, CTPS2, OGDH, UQCRQ, NFS1, AANAT, DGKH, CYP4F3, HSD17B4, ST6GALNAC5, PIK3C2G, PFAS, SPTLC3, G6PD, CHPF, INPP5E, NME2, NDUFV1, PLCD4, ALDH3A2, ATP5F1D, NT5M, AGPS, HMGCL, PYGB, AK9, PTGIS, GCNT2, SUCLA2, TK1, ACSL4, PAFAH1B3, GPAM, INPP5J, SAT2, SPR, HDC, POLR1E, POLG2, DHRS3, AMT, HMGCS2, PIGT, MAT2B, DNMT3B, UGT2A2, NDUFS8, MRI1, MPST, TBXAS1, GGT7, TPK1, CBR1, ST6GALNAC4, PLA2G7, DLD, NDUFA9, MT-CO2, GGT6, HSD17B12, GMPPA, UGT2A1, GNS, NMNAT2, NT5C3A, ALOX12B, PANK3, SDHC, COQ3, POLE, TPH2, PAPSS2, POLR3H, CYP51A1, GALNT1, PSPH, CHKA, HSD3B2, FCSK, DGKQ, DBT, ALDH18A1, SMPD3, ALLC, AKR1C4, ATP6V1E2, PDXP, ST3GAL6, GATB, FDFT1, ADK, B3GALNT1, PNP, TAF9, AK5, CYP2A6, SMPD4, GAPDH, ARG1, MGAT4A, PLA2G2C, MGAT4D, POLR2H, NDUFS2, POLR2E, ANPEP, CMBL, UGT2B15, AADAT, ATP6V1B2, C1GALT1C1, LDHAL6A, PLA2G2E, ALDH5A1, PLAAT3, MTAP, B4GALT2, PPOX, TM7SF2, XYLB, EARS2, PRODH, ST6GALNAC1, HSD17B7, PIGA, CMAS, ACAD8, ACSM3, PLCD3, GALNT11, PTGES3, COX5A, UCKL1, NDUFV2, AMPD3, ST3GAL1, PC, DPM3, PHGDH, GBA3, NME3, ASL, IDH3A, MTM1, CYP27B1, ENPP7, COQ2, NOS1, B4GALT7, SELENOI, PLA2G2F, ASNS, NMNAT1, DCTPP1, LPCAT1, GLYCTK, ACSS3, ADH7, AMPD2, FUT8, ACO2, ALAS1, ALDH1A3, TYR, POLA1, DHODH, NT5C3B, MOGS, SUCLG1, ACAA2, TAT, B4GAT1, ADH6, STT3A, PLA2G12A, CYP2S1, PFKM, HSD17B2, TH, MTHFD1, PIP5KL1, CYP8B1, PRPS1L1, RIMKLB, ATP5F1A, TST, ADH5, AZIN2, PIK3C2A, ST6GALNAC6, TKTL2, MT-ND4L, EXTL1, PCYT1B, MAOA, GALNT8, CNDP2, CPS1, BDH1, IMPA2, HPGDS, PAH, ACSL1, GLCE, FBP1, PGP, ACADSB, ATP6V1D, ENPP1, PANK4, TK2, POLR2C, AMDHD1, IDO2, ATIC, MGAM, SDHB, SEPHS1, ATP6V0D1, GBGT1, ADSS1, GANAB, LIPT2, UPRT, UCK1, LPIN2, KYAT3, NAPRT, DGKA, NDST2, BHMT, ACOX2, PLA2G3, NANS, HMGCS1, MGAT1, XYLT1, PLA2G4B, ATP6V1F, ACACA, PGAP1, ATP5MC3, DPAGT1, TPO, PAFAH1B1, AKR1B10, ECHS1, CKB, MAN1A2, FOLH1, CERS2, CYP4F2, RPEL1, ALOX5, CYP2B6, CYP2C18, UROS, COX10, UGT2A3, NAGS, ASS1, PLPP3, AHCYL2, PIGH, UGT1A1, UGDH, RPN2, MT-ND1, ADPGK, NDUFB3, TYMP, ARSB, UQCRC1, POLR2B, TYRP1, CPOX, LPIN1, GPAT4, HSD11B1, PIP5K1C, POLR2I, CYP24A1, ALDH2, RRM1, POLR3B, SGPL1, PCCA, BCAT2, AK2, PRODH2, GART, PLD1, COX7B, PNLIPRP2, PLA2G1B, SYNJ2, ACER2, GATC, GALNT4, FASN, UGT1A4, AMY1A, MGAT2, CERS5, ALG10, NDST4, GFPT2, B3GALT1, HSD17B6, DPYD, MGAT4B, MECR, POLR1H, PANK1, MOGAT3, PLCG1, BTD, AKR1A1, ALPL, POLD3, LCLAT1, ISYNA1, POLR3D, PLD4, GALE, NNT, POLR3C, ACSM4, NDUFA13, ACOT4, MAN1B1, AOX1, ATP6V1G2, AMD1, H6PD, MGAT5B, AMACR, PLD2, APRT, IDH3B, EHHADH, GALNT9, HADH, PLB1, FLAD1, PLCE1, B3GALT4, CHSY3, HEXB, B3GNT3, NDST3, ALDH6A1, NDUFA11, DAO, PPT2, COX5B, AMY1C, UQCR10, CHPF2, POLR2L, IL4I1, LPIN3, ATP6AP1, CBS, ALDH3B2, LDHB, GGT5, ST3GAL3, DHFR, GLDC, CSAD, ADO, PNLIPRP1, ACADVL, GALNT6, ST3GAL4, PFKL, PYGM, PANK2, GALNT12, DEGS1, DUT, ADH1B, NDUFB6, UGT2B4, TALDO1, ASPNAT, GAPDHS, COQ7, NTPCR, PIGL, B3GAT3, RRM2, GK2, ST8SIA1, NT5C1B-RDH14, ACSL6, NT5C2, DAD1, PECR, PON3, CMPK2, POLE2, B3GALT6, FUT1, FBP2, PRDX6, ACLY, ST6GAL1, AMY2A, NDUFA10, PGAM2, NME5, DGKZ, GCDH, PAFAH2, ATP6V1C2, DGKI, ACSBG2, PIGY, PCYT1A, MDH1, RDH12, MAN1A1, ALDOB, RPIA, PKM, DHFR2, ATP6V1C1, MVD, CKM, FAXDC2, UGT1A10, ACMSD, B3GALT2, ALG8, COX11, ALG1, DPM2, CYP2C8, UQCRH, BAAT, GPAA1, PIGS, ADSS2, GALNS, PTGES2, GOT1, URAD, NDUFB5, UGT2B17, HYAL1, PYCR3, BCKDHB, ST3GAL2, HIBADH, TRAK2, NME1, LPCAT2, ATP5MC2, GCK, ATP5PD, PNLIP, PIP5K1B, PTGES, PON2, ALG12, ST20-MTHFS, NADSYN1, CEL, HSD17B3, ALG2, POLR2J3, AK8, ST6GAL2, PEMT, ADA, ACY1, NT5C, UPP2, HK3, NDUFA6, CKMT1B, CES1, NDST1, POLR2J, DDC, AK1, MLYCD, OLAH, LTA4H, ACSM5, MGLL, ST8SIA5, AKR1C3, CDIPT, DCTD, GALNT14, ACAA1, PRPS1, COXFA4, AGPAT2, ALAS2, THTPA, PIGK, SDS, ACER1, KL, FAHD1, NDUFB11, NME6, INPP4A, IDI1, COX6A1, FUT3, PLA2G2A, SUCLG2, AK7, NMRK1, DCXR, UGT2B28, PGAM4, SPTLC2, ACSS2, POLR1A, ACADM, MPI, PSAT1, DMGDH, MT-ATP6, PIGU, NT5C1B, BPNT2, PIGN, ALOX12, AHCY, SGMS2, CRLS1, PRXL2B, TGDS, HYAL2, CYP1A1, UPB1, UQCRB, MTHFD1L, POLR1F, BPGM, GRHPR, SHMT2, EPHX2, MCAT, PLA2G6, ALDOA, GALNT13, NAGLU, POLR3F, COXFA4L2, IDS, ALDH7A1, NDUFA12, AKR1D1, HAO1, ALPI, CYP3A5, COX6C, GALNT17, IDH3G, ETNK1, SMPD2, MVK, PMM1, PTDSS2, CSGALNACT2, B4GALT6, TECR, SCLY, PNPLA3, UPP1, PIGP, ATP6V1A, AMY1B, PDHB, FUT2, PGM1, POLR2F, GNPDA2, HMGCR, ATP6V0A4, PAPSS1, GLB1, NDUFA3, ACADS, GK, DGAT1, GCH1, B3GNT5, MTHFR, POLD1, SPHK1, ME1, PIGC, FECH, NAT1, GUSB, TPI1, LCT
